Paper: PMC4937856
Source: Rummagene, which extracts columns of genes from supplementary tables. Genes are given as human symbols even where the study used another organism, and not in the table's order.

Column: ehp.1509834.nxml--Gene
Caption: might be partially mediated by their associations with urinary 2-hydroxynaphthalene levels (p < 0.05) (**Table 3**)  Mediation analysis of 15 significant CpGs whose methylation levels were correlated with urinary 2-hydroxynaphthalene in males from the Wuhan–Zhuhai (WHZH) cohortMediating effect of 2-hydroxynaphthalene in association between smoking and methylationapAHRR-F2RL3ITPK1TNRC18GFI1CNTNAP2
Genes (6): F2RL3, CNTNAP2, ITPK1, GFI1, TNRC18, AHRR
